Paper: PMC11542349
Source: Rummagene, which extracts columns of genes from supplementary tables. Genes are given as human symbols even where the study used another organism, and not in the table's order.

Column: 41065_2024_Article_343.nxml-Table_1-Gene_name
Genes (5): PIK3CA PIK3CD PTGS2 PIK3CB GAPDH
